Paper: PMC11240926
Source: Rummagene, which extracts columns of genes from supplementary tables. Genes are given as human symbols even where the study used another organism, and not in the table's order.

Column: ijms-25-06848.nxml-Table_5-Peptide
Genes (7): ACP1, ACP2, ACP5, ACP7, ACP6, ACP4, ACP3
